Paper: PMC11912030
Source: Rummagene, which extracts columns of genes from supplementary tables. Genes are given as human symbols even where the study used another organism, and not in the table's order.

Column: tcr-14-02-843.nxml-Table_2-Gene
Genes (8): FANCA, FANCE, FANCC, FANCL, FANCI, FANCG, FANCB, BRCA2
